Paper: PMC10661966
Gene lists read by software from the paper's tables and supplementary files (Rummagene). Names were converted to human gene symbols, whatever the organism studied; row order is not kept.

Column: CCADD-20-384.nxml--Unnamed_0
Caption: **2**  Key node of compound-target network and its topological featureMOL000098PTGS2ESR1HSP90ARNOS2GSK3BPRSS1ESR2CCNA2MOL000422NCOA2PTGS1
Genes (10): ESR1, CCNA2, PRSS1, PTGS2, PTGS1, NOS2, NCOA2, GSK3B, AR, ESR2
